Paper: PMC8326116
Gene lists read by software from the paper's tables and supplementary files (Rummagene). Names were converted to human gene symbols, whatever the organism studied; row order is not kept.

Column: ijbsv17p2756.nxml--Gene
Caption: cells using TRIzol reagent, and reverse transcriptions were performed in a 20 µL mixture with**1**  Primer sequenceMLH1MSH2GLUT1HK2GPIPFKFB3ALDOAPKM2LDHAPGAM1GPR81β-actin
Genes (11): PFKFB3, PKM, SLC2A1, HK2, MSH2, ALDOA, PGAM1, HCAR1, GPI, LDHA, MLH1
